Source: Rummagene, which extracts columns of genes from supplementary tables. Genes are given as human symbols even where the study used another organism, and not in the table's order.

Genes (9): IL10 CCL3 IL4 CXCL1 CXCL10 IL13 CCL5 CXCL2 IL6
Column: viruses-17-00548.nxml-Table_5-Unnamed_0

Paper: PMC12031304
